Paper: PMC10725516
Gene lists read by software from the paper's tables and supplementary files (Rummagene). Names were converted to human gene symbols, whatever the organism studied; row order is not kept.

Column: NIHMS1948186-supplement-2.xlsx-All-Pat-ClinVar_Coding-Feature
Caption: ClinVar database (NCBI) to identify variants at loci annotated as pathogenic or likely pathogenic (**Table S1**)
Genes (60): ADH1C ARID1B ARR3 ASPA CASP12 CC2D2A CFH CHD2 CHEK2 CHRNA3 CILP COL3A1 CRYGD CTSF CYP21A2 DDX11 EDEM3 ELP1 F11 F5 FAH FITM2 FRZB GGCX GP1BA HLA-DPB1 HNMT IGSF3 IL13 IL4R KCNQ4 KMT2D LDLR LTA MAG MSH6 MYF6 NEB NPRL3 NPSR1 OTOF PAX6 PCARE PI4KA PIK3CA PKHD1 PNPT1 PRPH2 PTH SLC11A1 SLC26A3 SLC26A8 STOX1 THSD1 TLR1 TMEM260 TUBB8 TYMP TYRP1 XRCC3

Column: NIHMS1948186-supplement-2.xlsx-All-Pat-ClinVar_Non-Coding-Feature
Caption: ClinVar database (NCBI) to identify variants at loci annotated as pathogenic or likely pathogenic (**Table S1**)
Genes (60): ANO5 APOA2 APOE ATM ATXN10 BMP2 CAPN10 CD209 CD244 CDKAL1 CFH CHI3L1 CIITA COL4A3 DMD ESR1 F13A1 F8 FASLG FCN3 FXN GALNT3 GLS HBG1 HLA-A HLA-C HS3ST1 IL13 IL1B IL2RA IL6 IRF5 ITIH4 ITPKC LTA MAPKAPK3 MARCHF6 MYO9B NFKBIL1 NOS3 NSD1 PLCB4 PTPN22 SAMHD1 SCGB3A2 SLC12A3 SLC6A4 SMAD7 STAG2 STAT4 TBXT TCF7L2 TG THBS2 TNF UGT1A6 USH2A VHL XBP1 XRCC3
